Paper: PMC7001823
Gene lists read by software from the paper's tables and supplementary files (Rummagene). Names were converted to human gene symbols, whatever the organism studied; row order is not kept.

Column: e-76-00239.nxml--Assignment
Caption: The structure of compound I (Fig. 8 **▸**)  Chemical shifts of carbons (DMSO-d 6) of 4-hy­droxy-3-meth­oxy-5-nitro­benzaldehyde (I)C9C3C5C4C6C1C2C10
Genes (7): C12orf57, C2, C3, C4A, C5, C6, C9
